Paper: PMC11742756
Gene lists read by software from the paper's tables and supplementary files (Rummagene). Names were converted to human gene symbols, whatever the organism studied; row order is not kept.

Column: 12883_2025_4036_MOESM1_ESM.docx-0-Gene_number
Genes (41): AHR, ARG1, BCL6, CCL2, CCR10, CCR3, CCR5, CCR8, CD14, CD163, CD19, CD1C, CD38, CD68, CD7, CD80, CD86, CD8A, CD8B, CTLA4, CXCR5, FOXP3, GATA3, ICOS, IL12RB2, IL17A, IL21R, IL23R, IRF4, IRF5, KIR3DL1, LAG3, MRC1, MS4A4A, STAT1, STAT3, STAT4, STAT5A, STAT6, TGFBR2, XCL1

Column: 12883_2025_4036_MOESM3_ESM.docx-0-Gene_Symbol
Genes (96): ABI1, ABRAXAS2, ACBD5, AFF4, AP2B1, AP3M1, API5, APPL1, ASCC1, ATAD1, ATE1, ATF6, BBS10, BBX, BRD10, BROX, C6orf89, CCSER2, CDC50A, CHUK, CLCN3, CNIH1, CNOT6L, CNOT8, COPS2, COX15, CREBRF, CSTF2T, DAZAP2, DCTN4, DDX21, DENND10, DNAJC18, ECD, EIF3A, EP300, EXOC5, FBXW11, FCHSD2, GPATCH11, HCFC2, HIF1AN, IPO7, KIF2A, KIF5B, KIFBP, KLHL20, KLHL28, LRRC58, MARCHF5, MCMBP, NBR1, NCOA2, NF1, NLGN1, NPAT, OSBP, OSBPL8, PDZD8, PEX19, PHF3, PIK3CA, POLR2M, QKI, RAB18, RAB2A, RBM27, RSF1, SAMD8, SEL1L, SGMS1, SIRT1, SMCR8, SOS2, SPOPL, ST13, STX7, SUFU, SYNRG, TAOK1, TBC1D15, TBC1D5, TBCEL, TFAM, TM9SF3, TMCC1, TMLHE, TNKS2, VPS26A, VTI1A, WAC, WAPL, WDFY3, YIPF6, ZFP91, ZNF619
